Source: Rummagene, which extracts columns of genes from supplementary tables. Genes are given as human symbols even where the study used another organism, and not in the table's order.

Genes (21): CD33, FUT4, CD7, CD8A, CD34, CD4, THY1, NCAM1, PTPRC, CD9, FLT3, IL6ST, CD19, MME, TFRC, ITGA6, CD38, CD2, IL7R, CD14, GYPA
Column: NIHMS854264-supplement-supp_table1.xlsx-Sheet1-Antigen
Caption: up to 11 FACS surface markers commonly used to characterize human HSPCs5,6 (see Methods, **Supplementary Table 1**)

Paper: PMC5496982
